Paper: PMC13801197
Gene lists read by software from the paper's tables and supplementary files (Rummagene). Names were converted to human gene symbols, whatever the organism studied; row order is not kept.

Column: v1.xml-Table_1-Groups
Genes (6): BAG6 C6orf47 CLIC1 GPANK1 MSH5 PRB3
